Paper: PMC11358041
Gene lists read by software from the paper's tables and supplementary files (Rummagene). Names were converted to human gene symbols, whatever the organism studied; row order is not kept.

Column: 44161_2023_298_MOESM4_ESM.xlsx-BAE_Protein_list-Unnamed_8
Genes (297): A2M, ABLIM3, ACTA1, ACTB, ACTN1, ACTN4, ACTR2, ACTR3, ADD1, AGO1, AGO2, ALB, AMOTL1, AMOTL2, ANXA2, AP2B1, ARPC1A, ARPC1B, ARPC2, ARPC3, ARPC4, ARPC5, ATP5F1A, ATXN2L, AVEN, BCR, C1QBP, C3, CALM2, CAPRIN1, CAPZA1, CAPZA2, CAPZB, CARM1, CAV1, CAV2, CAVIN1, CAVIN2, CAVIN3, CCN1, CD109, CD151, CEP170, CEP170B, CFL1, CFL2, CKAP4, CLTA, CLTC, CNN3, COL18A1, CORO1C, CTTN, DBN1, DDX1, DDX17, DDX3X, DDX5, DDX6, DHX9, DLST, DNAJC10, DOCK6, DOCK7, DPYSL3, DSTN, EDF1, EEF1A1, EEF1D, EEF1G, EIF2S2, EIF3A, EIF3B, EIF3C, EIF3F, EIF3J, EIF3L, EIF4E, EIF4G1, EIF5, ELAVL1, ELOC, ERC1, EWSR1, FAM120A, FLII, FLNA, FLNB, FLOT2, FN1, FOCAD, FUS, FXR1, GJA1, GNAI2, GSN, GTF2I, H1-10, H1-4, HDLBP, HNRNPA1, HNRNPA2B1, HNRNPA3, HNRNPAB, HNRNPD, HNRNPDL, HNRNPF, HNRNPH1, HNRNPH2, HNRNPH3, HNRNPK, HNRNPL, HNRNPM, HNRNPR, HNRNPU, HNRNPUL1, HSP90AB1, HSPA1A, HSPA5, HSPA8, HSPA9, HSPD1, HSPG2, ILF3, IMMT, ITGA1, ITGA2, ITGA3, ITGB1, ITGB3, ITPRID2, KHDRBS1, KRT1, KRT10, KRT14, KRT19, KRT5, LAMB1, LAMC1, LIMA1, LMNA, LMO7, LRRFIP2, LSM12, LSM14A, LUZP1, MOV10, MRPL50, MRPS22, MYH10, MYH14, MYH7, MYH9, MYL12B, MYL6, MYL9, MYO18A, MYO19, MYO1B, MYO1C, MYO1D, MYO1E, MYO5A, MYO6, NACA, NES, NEXN, NID2, NUCLEOLIN, NUFIP2, PA2G4, PABPC1, PABPC4, PARP1, PCMT1, PGAM5, PLEC, PLOD3, PLS3, PPFIBP1, PPP1CB, PPP1R12A, PPP1R18, PRDX1, PRMT1, PRRC2C, PTBP1, PYCR3, RAB12, RACK1, RASIP1, RBM14, RBM8A, RBMS1, RCN2, RPL11, RPL12, RPL13, RPL14, RPL18, RPL22, RPL26, RPL27, RPL27A, RPL28, RPL29, RPL30, RPL32, RPL36, RPL4, RPL5, RPL6, RPL7, RPL8, RPL9, RPLP0, RPLP2, RPS10, RPS12, RPS13, RPS15, RPS16, RPS17, RPS18, RPS19, RPS2, RPS20, RPS21, RPS27, RPS27L, RPS3, RPS3A, RPS4X, RPS5, RPS6, RPS8, RPSA, RTCB, RTRAF, RUVBL2, SEC16A, SEC23A, SEC23B, SEC24C, SERBP1, SERPINC1, SERPINE1, SFPQ, SLC25A5, SLC25A6, SNRNP70, SNRPC, SNRPD3, SNX18, SNX9, SPTAN1, SPTBN1, SRSF1, SRSF3, STAU1, SYNCRIP, SYNPO, TAF15, TFG, THBS1, TIA1, TIAL1, TJP1, TJP2, TMOD3, TNRC6B, TPM1, TPM3, TPM4, TRIM21, TSLIG3A, TUBA1A, TUBA1B, TUBB, TUBB2A, TUBB4B, TUBB6, TWF1, UBAP2L, UBC, UCKL1, UPF1, USP10, VCP, VIM, WDR1, YBX1, YBX3, YTHDF3, YWHAE, YWHAZ, ZC3HAV1

Column: 44161_2023_298_MOESM9_ESM.xlsx-hF1A2KDvshF1Ctrl_deg_up-Unnamed_9
Genes (480): A2M, AADAC, ABCA6, ABCA9, ABI3BP, ACHE, ACKR4, ACTA2, ACTN2, ADAM23, ADAM9, ADAMTS12, ADAMTS15, ADAMTSL5, ADHFE1, ADM, ADORA2B, ADRA1B, ADRB1, AK5, AKR1B10, AKR1C1, AKR1C2, ALCAM, ALG9, ANGPT2, ANGPTL4, ANK1, ANK3, ANKRD33B, ANKRD44, ANO4, ANOS1, AOX1, APBA1, AR, ARHGAP20, ARHGAP25, ARHGAP6, ARHGDIG, ARID3A, ARL4C, ARRDC4, ARSK, ASPH, ASPN, ATP6V0A4, AXL, BAIAP3, BAMBI, BATF, BDNF, BHLHE41, BMP4, BST1, C11orf96, C17orf58, C6orf132, C6orf141, C7, CA11, CA12, CA8, CADM3, CASP1, CBLN2, CCBE1, CCDC178, CCDC190, CCDC68, CCDC80, CCDC85A, CCL14, CCND2, CD163L1, CD200, CDH11, CDH2, CDH4, CDKN1C, CDKN2A, CDKN2B, CEBPD, CELF2, CELSR3, CES1, CHST2, CHST7, CITED2, CLDN1, CLMP, CMTM4, CNGA1, CNN1, COL3A1, COL4A4, COL4A5, COL4A6, COL8A2, COLEC12, CPA4, CPNE7, CREB5, CSF1, CTSK, CXADR, CXCL1, CXCL16, CXCL6, CXCL8, CYGB, CYP4X1, DACH1, DACT1, DAPK2, DAW1, DCBLD2, DCP2, DGKI, DHRS9, DIO2, DIRAS3, DKK1, DNAH11, DOCK10, DPF3, DPP4, DSEL, DUSP10, ECI2, EDNRA, EDNRB, EEF1A2, EEIG1, EGFR, EGLN3, EGR1, EID3, ELFN2, ENAM, ENOX1, ENTREP2, EPOP, EPPK1, EPSTI1, ERRFI1, ETV1, EVI2B, EXT1, F2RL2, F3, FAAH, FAH, FAM110B, FAM13A, FAM167A, FAM217B, FBXL16, FGF1, FGF11, FGF14, FGF5, FGFR3, FGL2, FIBCD1, FILIP1, FLT4, FLVCR2, FOXD1, FOXF1, FRAS1, FSTL3, FZD2, FZD8, FZD9, G0S2, GABRE, GAD1, GALNT15, GBP1, GBX2, GDF6, GDF7, GFRA1, GHDC, GIPR, GLIPR1, GLRB, GPHRB, GPR150, GPR153, GPRC5A, GRIN2D, GRK3, GSTM3, HAS3, HDDC3, HFE, HIF3A, HKDC1, HMCN1, HMGA1, HNMT, HPSE, HRH2, HS3ST3B1, HSPB6, HTR1B, HTR1D, HTRA3, ICAM5, ID2, IER5L, IFIT2, IGFBP1, IGFBP2, IGFBP3, IGFBP7, IKZF2, IL15RA, IL18, IL18R1, IL1R1, IL1RAP, IL1RAPL1, IL33R, IL6R, INSIG1, INSYN2B, IQGAP2, IRS2, ITGBL1, JAK3, JDP2, KAZN, KBTBD8, KCNH7, KCNJ12, KCNMA1, KCNMB4, KCNT2, KLF15, KLHDC3, KLHL15, KRT8, KSR2, LAMA2, LAMA3, LAMA5, LGALS3BP, LGR4, LINGO1, LIPH, LMOD1, LNPK, LONRF1, LOX, LOXL4, LPAR1, LRIG1, LRIG3, LRRC17, LRRC2, LURAP1L, LY75, MAL2, MAOA, MAP3K7CL, MDGA1, MEST, MGARP, MGAT5B, MLIP, MME, MMP16, MMP17, MMP19, MPZ, MR1, MT1E, MYL9, MYPN, MYRIP, NALCN, NANOS1, NCEH1, NCR3LG1, NDP, NECTIN3, NEGR1, NEK11, NIBAN1, NLGN1, NMT2, NPTX1, NR2F1, NR3C2, NRXN3, NTM, NTSR1, NUPR1, OCLN, OPN3, OSBPL6, OSGIN1, OTX1, OXTR, P2RX4, P2RY1, P3H2, P4HA3, PAK1, PANX2, PARD3B, PCDH7, PCDH9, PCDHAC2, PCDHGA4, PCOLCE2, PCSK4, PCSK9, PDE3A, PDE3B, PDE5A, PDE7B, PDGFRA, PDGFRL, PDIA2, PDLIM3, PIK3CG, PIM1, PIP5KL1, PITPNM3, PLA2G15, PLAGL1, PLIN4, PLPP2, PLSCR4, PODN, PPP1R3G, PROX1, PRR15, PRR16, PSG4, PSORS1C1, PTGIR, PTGS1, PTPRJ, PTX3, RAB11FIP1, RAB27B, RAB3IL1, RAB3IP, RARB, RASD1, RASL10A, RCN3, RDH10, RENBP, RET, RFLNA, RGMB, RGS4, RGS7, RIPOR3, RNASEL, RNF43, ROR1, RTN4RL1, S1PR2, S1PR3, SCARB1, SDC1, SDC2, SDK1, SEC14L2, SECTM1, SELP, SEMA3A, SEMA3C, SEMA5A, SEMA6D, SERPIND1, SFRP1, SGIP1, SH2D5, SH3RF2, SHC2, SHC3, SHISA2, SHISA3, SHISAL1, SIX2, SLC13A3, SLC16A12, SLC16A14, SLC16A6, SLC16A7, SLC22A23, SLC2A12, SLC37A2, SLC44A5, SLC67A1, SLC6A15, SLC6A16, SLC7A5, SLC9A9, SLIT2, SMCO3, SMIM3, SNTB1, SOCS1, SORBS1, SOWAHC, SOX8, SPHK1, SPOCD1, SPON1, SSC5D, SSTR1, ST6GALNAC2, ST8SIA4, STC1, STC2, STK40, STRADB, TAGLN, TBX18, TBXAS1, TEAD3, TENM3, TENT5A, TENT5B, TESMIN, TEX15, TFAP2A, TFEC, TGFB2, TGFBR3L, TLL1, TLR3, TMEM132C, TMEM163, TMEM169, TMEM200B, TMEM237, TMTC1, TNFAIP3, TNFRSF10D, TNFRSF11A, TNFRSF12A, TNFRSF1B, TNFSF18, TOR2A, TPM2, TPPP, TRIB1, TRPC4, TRPM3, TSC22D4, TSPAN12, TSPAN33, TSPAN7, TSPAN8, TYMP, ULBP1, VEGFA, VEGFC, VGLL3, VIT, WHRN, WNT5B, YOD1, ZBTB18, ZFP36, ZNF117, ZNF395, ZNF704, ZNF93, ZP3

Column: 44161_2023_298_MOESM10_ESM.xlsx-hF1A2KDvshS1A2KD_deg_down-Unnamed_9
Genes (537): ABTB2, ACHE, ACKR1, ACTA2, ADA, ADAM12, ADAMTS15, ADAMTSL4, ADRA1B, ADRA2A, ADRA2C, AGMAT, ALDH1L2, ALDOC, ALKBH2, ALPK3, ANGPT2, ANKRD18B, ANOS1, AP1S3, ARFGEF3, ARHGAP4, ARHGEF16, ARID5B, ARRDC3, ARRDC4, ARTN, ASTE1, ATF3, ATOH8, ATP13A3, ATRNL1, AZIN1, BAIAP3, BAMBI, BDNF, BEND3, BGN, BICC1, BIRC3, BMP4, BST2, BTBD3, C1QTNF1, C3, C3AR1, C5orf46, C8orf88, CA9, CASKIN1, CCDC8, CCDC81, CCL20, CCN5, CCNB3, CD248, CDH4, CDK20, CDKN1C, CFAP251, CHPF, CHRNE, CHSY3, CIMAP1B, CITED2, CLCN2, CLCN4, CLDN1, CLDN11, CLDN12, CLIC3, CMPK2, CNGA1, CNN1, CNR1, COL16A1, COL7A1, COL9A2, COMP, CPA4, CPLX1, CPNE5, CREB5, CRYAB, CSN3, CSPG5, CST6, CTHRC1, CX3CL1, CXCL6, CXCL8, CYP26B1, DACH1, DENND2B, DET1, DGKI, DHRS3, DIO2, DIRAS3, DKK1, DLX2, DNAJA4, DNAJC22, DNALI1, DORIP1, DUSP10, DUSP15, DUSP19, EBF4, ECHDC3, EDIL3, EDNRA, EEIG2, EFR3B, EGR1, EGR3, ELFN1, ELFN2, ELL2, ELOVL4, ENAH, ENAM, ENC1, EPHA7, EPPK1, EPSTI1, ERBB4, ERI2, ERO1B, ERRFI1, ESPN, ESRP2, ESYT3, EXOC3L1, F3, FAAP24, FAHD2B, FAM131B, FAM20C, FBLN2, FBLN7, FGF1, FGF5, FGFR3, FIBCD1, FLRT3, FN1, FOXF1, FOXL1, FREM3, FSCN2, FST, FSTL3, FZD7, GADD45B, GALNT15, GAREM1, GBP1, GBX2, GDF6, GDF7, GFPT2, GFRA1, GFRA2, GGACT, GLI2, GLIPR1, GNG2, GPAM, GPCPD1, GPR137C, GPR65, GPRC5A, GPX7, GRAP, GSE1, GTF2A1, GYPE, H1-0, H1-2, H2AC6, H2BC21, H2BC5, HAS1, HAS3, HAUS7, HDDC2, HELB, HENMT1, HIVEP3, HLA-B, HLA-F, HMCN2, HOXD1, HSPA1A, HSPA1B, HSPA5, HSPA6, HSPB6, HTR1B, ID2, IFI44, IFI44L, IFIH1, IFIT1, IFIT2, IFIT3, IFITM1, IGFBP3, IKZF2, IL1RAP, IL21R, IL7R, INHBA, INSYN2A, INSYN2B, IRS1, ITGA4, ITGB3, ITM2C, KANSL2, KAZALD1, KBTBD11, KCNS1, KCNT2, KCTD16, KLF5, KLHL11, KLHL15, KRT7, KRT80, KSR2, LAMA3, LBH, LITAF, LMOD1, LOX, LOXL2, LOXL4, LPAR1, LRP1, LRRC17, LRRC4, LRRCC1, LRRN3, LXN, LYPD1, MAF, MAFK, MAK16, MAP2K6, MAP3K1, MAPK13, MARS2, MATN3, MB21D2, MBLAC2, MEDAG, MEST, MFSD2A, MGARP, MICU3, MLF1, MMP23B, MNMIP1, MT1E, MT1F, MT1G, MT1M, MT1X, MTX3, MX1, MYL9, MYLIP, MYLK2, MYO15B, MYO5B, NAALADL2, NABP1, NAV2, NEGR1, NEU3, NEXN, NFATC2, NFKBIZ, NFYA, NGFR, NHLRC1, NIBAN1, NIPAL1, NIPAL4, NMB, NNAT, NOG, NOLC1, NOP56, NOTCH2, NOTCH3, NOTUM, NPAS1, NPPB, NPTX1, NPW, NR2C2AP, NR2F1, NRARP, NRIP3, NSUN5, NT5DC3, NUTM2A, OASL, OLFM2, OPHN1, OSR1, OTOGL, OXTR, P3H2, PAPPA, PCDH17, PCDH7, PCDH9, PCSK1, PCSK5, PDE5A, PDGFA, PDLIM3, PER2, PEX12, PFKFB2, PGM1, PHGDH, PHLDA2, PHTF2, PLCE1, PLOD2, PMEPA1, PNCK, PNMA8A, POLR1G, POLR2A, POLR3G, POSTN, PPAT, PPFIA4, PPL, PPP1R3B, PRKD1, PRPS2, PRRG4, PRSS21, PRTG, PSD4, PSG1, PSG4, PSG5, PSG9, PSMB9, PSTPIP2, PTGIS, PTK7, PTN, PTPRU, QNG1, RAB23, RAB7B, RAI2, RALGPS2, RARB, RASL10A, REEP2, REST, RET, RGMB, RGS9, RIMS1, RLIG1, RNASEL, RND2, RND3, RNF150, RNF207, RNF41, RNLS, RSPO3, RUNX1, S1PR3, SACK1G, SAMD11, SAMD4A, SCX, SDC2, SDC4, SDK1, SDR42E1, SELE, SEMA6D, SERPINA5, SERPIND1, SGK1, SH2D2A, SH2D4A, SIM1, SINHCAF, SKIL, SLC15A3, SLC16A12, SLC16A5, SLC16A6, SLC18A3, SLC22A31, SLC30A2, SLC35D1, SLC45A4, SLC67A1, SLC6A15, SLC6A8, SLC6A9, SLC7A14, SLC7A5, SLFN13, SMAD6, SNAPC1, SOX8, SPAG4, SPINT1, SPOCK2, SPON2, SPTY2D1, SRPX2, SRRM3, SSTR1, STAT5A, STC2, STK32A, STK38L, SYDE2, SYNGR3, SYNPO2, SYT12, SYT15, SYTL3, TAF4B, TAGLN, TBX1, TBX18, TCF7, TEAD3, TENT5A, TENT5B, TET1, TEX22, TFAP2A, TFB2M, TGDS, TGFB2, TGFBI, THG1L, THSD4, TLL1, TMEM108, TMEM132E, TMEM184A, TMEM268, TMPPE, TNFAIP3, TNNT1, TOX, TPD52L1, TPM1, TPM2, TRAF5, TREH, TRMT6, TRO, TRPC3, TRPC4, TRPS1, TSPOAP1, TTPAL, TUBB2A, TUBB2B, TULP4, TWNK, TXK, TXNIP, TYMP, TYRP1, UAP1, UFSP1, UGT2A1, UNC5B, UPB1, UTP15, VASN, VAT1L, VCAM1, VEGFA, VEGFC, VGF, VGLL3, VLDLR, VWA1, WDR3, WDR35, WNK4, WNT5B, YAP1, ZBTB20, ZBTB24, ZDHHC23, ZKSCAN2, ZKSCAN7, ZNF124, ZNF154, ZNF17, ZNF280C, ZNF287, ZNF311, ZNF320, ZNF333, ZNF397, ZNF415, ZNF432, ZNF462, ZNF485, ZNF502, ZNF518A, ZNF525, ZNF561, ZNF572, ZNF587B, ZNF614, ZNF662, ZNF704, ZNF737, ZNF816, ZSCAN12

Column: 44161_2023_298_MOESM10_ESM.xlsx-hF1CtrlvshS1Ctrl_deg_down-Unnamed_9
Genes (649): ACBD7, ACHE, ACOT11, ADA, ADAM12, ADAMTS3, ADGRB1, ADM, ADORA2A, AGMAT, AK5, ALDH1A1, ALDOC, ALKBH2, ALPK3, ANGPT2, ANKRD18B, ANKRD37, ANLN, APCDD1L, APOBEC3G, APOL6, ARFGEF3, ARG2, ARHGAP11A, ARHGAP20, ARHGAP24, ARHGAP4, ARHGEF16, ARRDC4, ASPM, ATP2B1, AURKA, AURKB, B3GALT9, BAIAP3, BASP1, BATF2, BDNF, BIRC3, BMP4, BORA, BST2, BUB1, C14orf132, C1QTNF1, C20orf204, C5orf46, C6orf141, CA12, CACHD1, CACNG6, CACNG7, CARMIL2, CASP1, CBFB, CBLB, CBLN2, CCBE1, CCDC190, CCDC194, CCDC74B, CCL5, CCN2, CCNA1, CCNA2, CCNB1, CCNB2, CCND2, CCNF, CD163L1, CD177, CD83, CDC20, CDC25C, CDCA2, CDCA8, CDH2, CDH4, CDK1, CDKN1C, CDKN3, CEACAM1, CENPA, CENPE, CENPH, CH25H, CHMP4C, CHPF, CHRNA1, CHRNB1, CHST2, CHSY3, CIMAP1B, CKAP2L, CKS2, CLCN4, CLDN1, CLDN11, CLDN7, CLEC2B, CLEC2D, CLEC4M, CLIC3, CMPK2, CMTM8, CNGA1, CNN1, CNTNAP3, CNTNAP3C, COL16A1, COL7A1, COL9A2, CPA4, CRACR2B, CREB5, CRLF1, CST6, CTHRC1, CTSK, CTSS, CX3CL1, CXADR, CXCL1, CXCL10, CXCL11, CXCL12, CXCL5, CXCL6, CXCL8, CXCR4, CYP26B1, DACH1, DACT3, DAPK2, DAW1, DBF4, DCBLD2, DDIAS, DDX60, DDX60L, DENND2B, DEPDC1, DEPDC1B, DEPP1, DGKI, DHRS3, DHX58, DIO2, DIRAS3, DKK1, DLGAP5, DLX2, DNAJC22, DOCK8, DPH6, DPP4, DSEL, DTX3L, EBF4, EDNRA, EEIG2, EFEMP1, EFR3B, EGLN3, EGR1, EIF2AK2, ELFN1, ELFN2, ELL2, ELOVL4, EML6, ENC1, EPHA7, EPPK1, EPSTI1, ERBB4, ERCC6L, ERRFI1, ESM1, ESPL1, ESPN, ESYT3, ETV7, EVA1A, EVI2B, EXOC3L2, EXOC3L4, EXT1, FAM107B, FAM216A, FAXC, FBLN5, FBLN7, FBXO5, FEV, FGF1, FGF5, FGFR3, FHL2, FIBCD1, FLT4, FOXD1, FREM3, FSCN2, FST, FSTL3, FZD8, GADD45B, GALNT15, GAREM1, GAS2L3, GBP1, GBP4, GBP5, GDF15, GDF6, GDF7, GFRA1, GHDC, GIPC3, GLI2, GLIPR1, GMFB, GNG2, GNG7, GPR137C, GPRASP1, GRAP, GRAPL, GRB10, GREM1, GSE1, GTSE1, GUCY1A2, GULP1, H1-0, H1-2, HAAO, HAP1, HAUS7, HELB, HELZ2, HERC5, HERC6, HES4, HIC1, HJURP, HK2, HLA-B, HLA-F, HMCN2, HMMR, HNMT, HPDL, HSPA6, HTR1B, ICAM1, IFI27, IFI35, IFI44, IFI44L, IFI6, IFIH1, IFIT1, IFIT2, IFIT3, IFIT5, IFITM1, IFNB1, IGFBP3, IKZF2, IL11, IL1RAP, IL23A, IL33R, IL4I1, IL7R, INHBA, INHBB, INSYN2B, IRF1, IRF7, ISG15, ITGB3, ITM2C, JAK3, KAZALD1, KCNF1, KCNJ2, KCNJ6, KCNMB4, KCNS1, KCTD16, KHDRBS3, KIF11, KIF14, KIF18A, KIF18B, KIF20A, KIF20B, KIF23, KIF2C, KIFC1, KIT, KLF15, KLF5, KLHL11, KLHL29, KRT7, KRT80, LDLRAD4, LGALS3BP, LGALS9, LIPG, LITAF, LOC102724594, LOX, LOXL2, LOXL4, LRP1, LRRC17, LRRC4, LRRC4B, LTB, LXN, LY6E, LY6K, LY75, LYPD1, MAD2L1, MAGEL2, MAK16, MAOA, MAP2K6, MAPK13, MATN3, MEDAG, MEIS1, MEST, MEX3A, MGARP, MICAL2, MKI67, MMD, MME, MPO, MRM1, MSR1, MT1E, MT1F, MT1G, MT1M, MT1X, MT2A, MX1, MX2, MYLK2, MYO15B, MYO1B, NABP1, NANOS1, NAP1L3, NAV2, NAV3, NEGR1, NEIL3, NEK2, NEO1, NGFR, NIBAN1, NIPAL1, NKD1, NLGN1, NLRC3, NMB, NNAT, NOCT, NOD2, NOG, NOLC1, NOP56, NOTCH3, NOTUM, NOX4, NPAS1, NPM3, NPTX1, NPW, NR2F1, NRIP1, NRIP3, NTRK1, NTSR1, NUAK2, NUF2, NUTM2B, OAS1, OAS2, OAS3, OASL, OLFM2, OPLAH, OTOGL, P3H2, PAK1, PANX1, PAPLN, PARP10, PARP14, PARP8, PARP9, PATZ1, PCDH7, PCDH9, PCSK1, PDE3B, PDE4B, PDE4D, PDE5A, PDE6B, PDE7B, PDGFRL, PDK1, PDLIM3, PER2, PGM1, PHGDH, PHLDA2, PIGW, PIK3CG, PIMREG, PLA2G4A, PLCB2, PLCL1, PLEKHA4, PLEKHN1, PLK1, PLOD2, PLSCR1, PMAIP1, PNPT1, POC5, PODN, POLR1G, POP1, POSTN, PPM1K, PPP1R3B, PRDM1, PRDM8, PRKD1, PRND, PRPS2, PRR22, PRSS21, PSD4, PSG4, PSMB8, PSMB9, PSRC1, PSTPIP2, PTGIR, PTGS2, PTP4A3, PTPN7, PTPRN2, PTPRU, PTTG1, PTX3, QNG1, RAB20, RAB7B, RALGPS2, RARB, RARG, RARRES1, RASD1, RASL10A, RBM12, RBMXL1, RBPMS2, RCL1, RCN3, RELB, RFC3, RFLNA, RFX2, RGCC, RGS2, RGS9, RHOBTB3, RIGI, RIPK2, RNASEL, RND1, RNF150, RNF41, ROR1, RPS17, RSAD2, RSPO3, RTP4, RUNX1, S1PR3, SACK1D, SAMD11, SAMD9, SAMHD1, SCX, SDC2, SDC4, SDCBP2, SDK1, SDR42E1, SECTM1, SELE, SEMA6D, SERPINA5, SERPIND1, SGIP1, SGO1, SH2D2A, SHISA3, SINHCAF, SKA1, SKA3, SLC15A3, SLC16A3, SLC19A2, SLC2A1, SLC45A4, SLC67A1, SLC6A15, SLC6A8, SLC7A2, SLFN5, SLIT2, SMAD6, SMIM43, SOCS1, SOX8, SP110, SPAG1, SPAG4, SPHK1, SPINT1, SPOCD1, SPOCK2, SRRM3, SSC5D, SSTR1, STAT1, STAT2, STAT5A, STC2, STEAP2, STK17B, STK32A, SYNGR3, SYNPO2, SYT15, SYTL3, TAF4B, TAGLN, TAP1, TBX1, TBX18, TCF7, TENT5A, TET1, TFAP2A, TFB2M, TGFB1I1, TGFB2, TGFBI, THEMIS2, TICRR, TIFA, TLL1, TLR3, TMEFF1, TMEM132E, TMEM140, TMEM184A, TMEM88, TMPPE, TNFAIP3, TNFRSF12A, TNFRSF4, TNFSF18, TOE1, TOP2A, TOX, TPBG, TPD52L1, TPM1, TREH, TRIM14, TRIM21, TRIM22, TRO, TROAP, TSPAN33, TTK, TTPAL, TWNK, TXK, TXNIP, TYMP, TYRP1, UBA7, UBE2C, UBE2L6, UGT2A1, UNC5B, UNC93B1, UPB1, USP18, VASN, VAT1L, VCAM1, VEGFA, VEGFC, VGLL3, VLDLR, VWA1, WDR35, WHRN, WNK4, WWC1, XAF1, ZDHHC23, ZFHX4, ZKSCAN7, ZNF124, ZNF267, ZNF485, ZNF525, ZNF573, ZNF587B, ZNF681, ZNF704, ZNF726, ZNF77, ZNF816, ZNF85, ZNF93, ZSWIM5

Column: 44161_2023_298_MOESM19_ESM.xlsx-Fig_6g-Unnamed_1
Genes (5): BMP4, GDF7, IL1RAP, IL6, IL6R

Column: 44161_2023_298_MOESM31_ESM.xlsx-Extended_Data_Fig_8a-Unnamed_1
Genes (7): ALCAM, CDH2, CLDN1, ITGB8, NECTIN3, NEGR1, SDC2
